Paper: PMC11813928
Source: Rummagene, which extracts columns of genes from supplementary tables. Genes are given as human symbols even where the study used another organism, and not in the table's order.

Column: Datasheet1.pdf-1-PIK3R1
Genes (32): ACSM3, AKT2, ANPEP, ARNT, ARSA, BTN2A1, CCR5, CHI3L1, COX8A, CPT2, DGAT1, F2, FAAH, FOXC2, GNB3, GRN, HDAC11, MAFB, NCOA2, NOD2, OSBPL10, PLA2G7, RAPGEF5, ROCK1, SCP2, SELENBP1, SGPL1, SHC1, SLC2A4, SPRED2, SULF2, UBASH3B

Column: Datasheet1.pdf-2-Unnamed_0
Genes (6): ADRB3, APLNR, FABP2, KNG1, LRP6, PIK3CB

Column: Datasheet1.pdf-2-NAAA
Genes (19): ACP1, ANXA1, BCO1, C1QL3, FASN, GATA3, HMOX1, HTR2C, INPPL1, JAK2, LECT2, MSRA, MVK, NUCB2, PAPPA, PASK, SIRT3, SMG1, TM6SF2

Column: Datasheet1.pdf-2-MIR33A
Genes (19): ABCC6, ACOT13, CCN3, DAG1, FBN2, HLA-A, HSD17B13, IFNA1, IL23A, IPO11, KCNH1, NBN, NOX4, NRF1, PECAM1, PLAT, PRKAA1, REPIN1, SARM1

Column: Datasheet1.pdf-5-Unnamed_0
Genes (13): ALPL, APOC2, C1QL3, EHD3, F9, FCAR, HLA-G, HOXA1, HSPB1, IDO1, IL7, LRP1, SIRT4
